Paper: PMC11788081
Gene lists read by software from the paper's tables and supplementary files (Rummagene). Names were converted to human gene symbols, whatever the organism studied; row order is not kept.

Column: fimmu-15-1512578.nxml-Table_1-Symbol
Genes (49): TNFRSF13C, SH2D1A, RUNX1, ALDH2, RGS2, EOMES, ASB6, PIM2, LRATD2, IRF4, PFN1, RNH1, GPR174, CST3, DDIT4, LRIG1, RUBCNL, NFKBID, GSTP1, ARID5B, LILRB4, CDK5R1, TMEM45B, SCML1, SEC14L2, NABP1, GPR65, CYC1, JDP2, CTSH, CD28, IRF5, DNASE1L1, PLEC, EFNA1, SLAMF1, VEGFA, ARL5B, MRPL23, RASGRP1, CXCL8, UPP1, TTC7A, MAN2B1, CDKN1A, BCAT1, GLS, PPIF, FLVCR2

Column: fimmu-15-1512578.nxml-Table_1-Symbol_1
Genes (47): MAP1S, TUBD1, KLF2, SERPINF1, FAM78A, MTMR11, PLEKHG1, UBAC1, TOPORS, PNRC1, CAMSAP1, ACTG1, TGFBI, CYP2S1, CD68, MAFF, PEDS1, P4HB, NDFIP1, SH3TC1, TAMALIN, TSPAN14, PTGS2, PMP22, TNFRSF21, EPM2AIP1, CHN1, ID2, S100A10, TAGAP, GPR15, LGALS3, VIM, PRDM4, CTSB, CBLB, ZDBF2, CD302, SEC13, ZC3H12D, TRIM39, HK1, ABHD12, LILRB1, ARHGAP15, ARHGAP25, NTSR1

Column: fimmu-15-1512578.nxml-Table_2-Symbol
Genes (34): FFAR2, SSTR3, S1PR5, ADGRE1, ADGRG3, VIPR1, ADGRA2, GPR18, GPR15, CCR3, C5AR2, FPR1, GPRC5C, ACKR3, CCR1, ADORA2A, ADGRE3, FPR2, HCAR3, P2RY1, P2RY10, CXCR2, PTGIR, S1PR2, GPR174, P2RY13, P2RY2, PTAFR, NTSR1, GPR35, GPR65, HCAR2, GABBR1, PTGDR2
